Gene lists read by software from the paper's tables and supplementary files (Rummagene). Names were converted to human gene symbols, whatever the organism studied; row order is not kept.

Genes (7): IFNL3 IL6 IL27 IL2 IL31 CCL20 IL10
Column: 12974_2024_Article_3106.nxml-Table_1-Cytokine; 12974_2024_Article_3106.nxml-Table_2-Cytokine

Genes (13): IL2 CD40LG CCL20 IL31 IL5 IL15 IL27 IL6 IFNL3 IL10 IL4 IL13 IL22
Column: 12974_2024_Article_3106.nxml-Table_3-Cytokine; 12974_2024_Article_3106.nxml-Table_4-Cytokine

Paper: PMC11077729
